Source: Rummagene, which extracts columns of genes from supplementary tables. Genes are given as human symbols even where the study used another organism, and not in the table's order.

Genes (22): BATF, BCL6, CCR8, CSF1, CXCR3, EOMES, ETS1, GATA3, IL10, IL12B, IL13, IL4, IL5, IL7, IRF1, RUNX1, RUNX3, SOCS1, SOCS3, STAT1, STAT4, STAT6
Column: biomolecules-09-00600.nxml--Genes
Caption: expression and Th1 and Th2 proliferation by influencing master transcription factors T-BET and GATA3 (**Table 4**)  Linear regression predictive analysis of immunoregulatory factorsStandardized Coefficient (Beta)IL-1βEOMESPERFORINGRANZ-BLT alphaCXCR3CCR8ETS1IRF1RANTESBCL6PD-1

Genes (40): ACTB, BATF, BCL6, CCL5, CCR8, CSF1, CXCL8, CXCR3, EOMES, ETS1, GATA3, GZMB, IFNG, IL10, IL12B, IL12RB2, IL13, IL1B, IL4, IL5, IL7, IRF1, JUN, LTA, MAF, MAPK14, NFATC2, NFKB1, PDCD1, PRF1, RUNX1, RUNX3, SOCS1, SOCS3, STAT1, STAT4, STAT6, TBX21, TGFB1, TNF
Column: biomolecules-09-00600.nxml--HGNC_Gene_ID

Genes (7): BCL6, CCL5, CCR8, CXCR3, EOMES, ETS1, IRF1
Column: biomolecules-09-00600.nxml--Factors_All_Malaria_Cases

Paper: PMC6843480
